Gene lists read by software from the paper's tables and supplementary files (Rummagene). Names were converted to human gene symbols, whatever the organism studied; row order is not kept.

Genes (7): ACTB, AIF1, ARR3, GFAP, HIF1A, RHO, RPE65
Column: 41419_2025_Article_8028.nxml-Table_1-Antibody

Paper: PMC12500916
